Paper: PMC10192752
Source: Rummagene, which extracts columns of genes from supplementary tables. Genes are given as human symbols even where the study used another organism, and not in the table's order.

Column: mmc1.docx-0-Ensembl_Gene_ID; mmc1.docx-0-Gene_Symbol
Caption: Supplementary material
Genes (218): KRT15, OTX1, ALPG, ALPP, MROH6, ERN2, CHP2, EPHB3, PCDH1, HAPLN1, MUC5B, ZIC5, ABCA13, RIBC2, CDH16, FHDC1, S100A5, EXPH5, BAIAP2L2, PPP2R2C, VSIG1, LAMA3, SLC27A2, CDC42BPA, SSTR1, SACK1E, VSIG2, ZNF488, IQGAP3, SMIM22, H2BC21, FXYD3, CMBL, KLK6, NUP62CL, TRIM40, MUCL3, CORO2A, MUC5AC, RHBDL1, EFNA3, CEACAM1, ANKS4B, PLA2G10, ARHGEF16, PLA2G4F, STX1A, SLCO1B3, B3GNT3, CA9, AQP5, ELFN2, NTSR1, FABP6, TRIM10, ALPI, ESRP1, ECT2, C6orf15, AQP6, JPH1, TLCD1, MANSC1, ANLN, HS3ST5, MUC1, SLC9A2, CYP3A4, CKMT1B, CFAP65, GJB5, LRRC66, ALOXE3, TMEM82, HR, MOGAT3, PPP1R36, CHRNA5, SIM2, ABHD17C, C4BPB, IQANK1, TSPAN1, ZIC2, H2BC4, ALDH3A1, TRIM15, TFF1, AMN, CKMT1A, UGT1A1, MAL2, SPDEF, HOXC10, FOXQ1, UBXN10, STEAP2, LHFPL7, CDHR5, EPHX4, GPRC5D, HOXA11, TOB1, TMEM45B, CCN6, KCNK1, KRT6A, AADAC, CGN, CAPN5, KLK5, PAEP, SLURP1, APOC3, H2BC5, SPINK5, CYP24A1, ATP2C2, SPACA4, SLC9A4, NEK2, ABCA12, CDS1, IL20RB, AKAP1, PLXNA2, S100A2, AGR3, FABP2, AKR1C4, CNNM1, HTR1D, GRAMD2A, PSCA, CLRN3, LOC102725191, CAPN8, SI, SH3TC2, F12, TFF2, MLPH, NKX6-2, MISP, AKR7A3, FIBCD1, PI3, IHH, SLC7A11, MAB21L4, ARL14, LRRC31, CA13, TRIM7, MS4A8, SLC39A4, SACK1A, GALNT5, PBK, DDC, DMBT1, PRSS33, MYEOV, ENTPD8, F5, S100P, GFPT1, MUC13, CGB3, A2ML1, SDR16C5, FGFBP1, TBX15, PLEKHA6, CLCA1, TMC7, LY6D, MUC2, SLC28A2, APOBEC1, GPSM2, PTK6, ETV4, MST1R, PSAPL1, ADGRG7, MOGAT2, CAMK2N1, TMEM151A, USH1C, ZG16B, TUBAL3, PPP1R14D, SEMA4G, SLC4A11, CIMIP2C, NQO1, PYGB, TACC2, TTC22, SMAGP, PADI1, CAPN9, STYK1, SOSTDC1, CCNP, BTNL8, H2BC11, CALHM3, CDC6, OVOL1, TINAG, FABP1, UGT8, TOX3, NMU, MYO1A, HOXA10
